Paper: PMC7328500
Gene lists read by software from the paper's tables and supplementary files (Rummagene). Names were converted to human gene symbols, whatever the organism studied; row order is not kept.

Column: medscimonit-26-e923449.nxml--Independent_factors
Caption: between the MPP and NMPP groups, ROC curves analysis was performed. As shown in **Table 3**  ROC curve analysis of differences in cytokines in MPP and NMPPIL-18IL-33IFN-γIL-4IL-5IL-6IL-8IL-13
Genes (5): IL13, IL18, IL4, IL5, IL6
